Paper: PMC7997959
Source: Rummagene, which extracts columns of genes from supplementary tables. Genes are given as human symbols even where the study used another organism, and not in the table's order.

Column: 41598_2021_Article_86309.nxml--Gene
Caption: were identified in genes PIEZO1, POMT1, FRAS1, COL1A1 and DIS3l2 (Tables 2, 3 and **4**)  Variants found in fetuses with autopsy that are likely pathogenic or pathogenic according to ACMGPIEZO1FRAS1COL1A1POMT1DIS3L2
Genes (5): PIEZO1, COL1A1, DIS3L2, FRAS1, POMT1
